Gene lists read by software from the paper's tables and supplementary files (Rummagene). Names were converted to human gene symbols, whatever the organism studied; row order is not kept.

Genes (782): SYK STX1A CYP2C18 GRM5 GNGT1 RALB HSPG2 SLC4A8 AP4S1 CACNB1 XRCC3 EIF5 CNEP1R1 PDGFRB ADAMTSL4 DPM3 TRAF3 PPP3R1 U2AF2 SLC6A5 EGR1 UBTF LTB4R2 EYA2 BRD1 TAB1 RFC5 LRP2 TDG SP100 SMC3 RPA2 CHST11 SUMO1 RAPGEF1 ITGB1 CERK MYC SMARCD2 NKIRAS2 RAP1A XPO1 TXNIP UBE2E1 TAF7L TAB3 PSMC6 TIMM44 ME2 LAMA4 PHF20 EIF4G1 AIM2 IL12B SMC1A STAT3 GNAI1 SQOR TAAR8 TLL2 PSMA3 CD320 EGFR ATP1B1 PLA2G4E ARID1A TLR4 KDM7A POLR2G DUSP2 STARD5 NUP37 PEX13 GP9 KRT18 GRIA1 SLC1A1 PDP2 REC8 IL2 AKR1C3 ABL1 MYDGF SEMA4D ESR1 GNB2 GNA11 MYL6 NUP155 ACD PSME2 SSBP1 PIK3R4 DEFB4A GYS1 KAT2A MUC12 EFTUD2 SLC39A3 DMTN FGB GNG12 PSEN1 NHLRC1 KERA ITGB3 WNT8A ASMT KNL1 NDUFA1 ARNT ERBB3 CTF1 TRMT13 STXBP1 GGT7 RPS6KA3 OTUD5 PTPN4 CNOT9 STX16 FLRT3 CACNA1C ABCC6 BIRC2 PIK3CA ARSB CTNNB1 SNAP25 GIP CASP9 DYNC1I2 ORC6 GLB1 COL4A6 FGF17 LAMA5 BNIP3L GNS YARS2 KCNG1 CD59 GJA9 EP300 CAMLG PEMT UBE2D1 GRK4 EXT2 TAF1B CDK7 ANGPTL4 ADAM21 IARS2 HMOX1 TEC DNM1 MCM5 CD14 MEN1 NGFR BST1 TUBA8 NUP107 ERBB4 POLR2I CDKN1A KCNJ4 CR2 FCER1A FGFR4 APOA1 GTF2H1 TJP1 ALOX15 H2AZ1 HYAL3 EXOSC4 POLR2L PPP2R5D DNA2 SLC6A13 VIM FARSB H2BC1 USP11 PSMC1 MMP13 UBA52 CSNK2A1 IL23A SQLE PRKAA2 TSG101 PIK3C2A SNRPD3 FGF1 KIF22 MBD3 STAM SMAD3 RPL28 ARHGEF18 ST6GALNAC5 LRP6 ESRRB RPA3 GFAP CNTRL LIN54 GALNT3 KCNK10 ESYT2 DDIT3 GOSR1 ATP2B4 COL4A2 TYROBP HDAC6 PPP3CC SYNJ1 SLC18A3 CLCF1 POLDIP3 GSTZ1 MYH10 PARK7 GCG BDP1 SLC44A1 NSDHL NDUFS8 MYBPC3 MAD2L2 KPNB1 CYP4F11 COL4A3 PSMB5 CD3E KDM5B POLR2K PIAS4 SLC2A2 PTHLH MVK PSME1 YBX1 VCP TTR SLC16A8 SPG7 LAMTOR2 KIF5A PMEPA1 LPIN2 PROZ SREBF1 ANGPTL8 NOTCH2 CYP3A4 BUB1B AKR1C2 TCP1 RPL18A MAML1 PRKCG NCF2 PRKCQ KREMEN1 DTX4 FGF6 FGD1 PEX12 CPSF2 ASH1L CNTN1 COL5A1 NUP50 LATS2 TUBB6 RPS27A APOB KRR1 POLR2C PPP2CA POLR3GL CD247 BRAP DHFR2 LOXL3 NT5E ACTG1 PRKAR1A HDAC10 AGO3 ATP2A2 ICAM3 RPLP0 ELOB IFT38 TMED5 HIC1 CYB5R3 HEY1 RRM2B ASB1 IL22RA2 ST8SIA5 FGF7 GATA6 THEM4 PIK3R2 FERMT2 PLA2G1B AKT3 RNF19A ST13 P2RY11 RPA1 CASK ARRB2 MAPK1 H3C13 RBBP7 AVPR2 ATP12A PTPN11 PPM1A PTPRS PSME4 AKR1C4 TRPC4 RAD51AP1 PRKCA HSPA5 SCFD1 ATM FDX1 MRPL27 KCNJ9 CLASP1 TBL1XR1 IRS1 F11R PSMA4 PICALM MADD OAS3 SLC8A3 CAPN2 TGFB1 CALM1 TUBB2B CXCL9 ABCB1 SLCO1B3 CYCS GRB2 CDC45 P2RY12 CDC73 MOGAT1 POLR2H LDLR POMT1 GRIN2A PDE2A H2BC11 OFD1 DNAJC3 PLCB4 RAB18 ACLY ASAP1 RFC4 SLC67A1 PPARGC1A RING1 CYP2A7 CSPG4 KLB TGFB2 RDH11 FGF18 OCRL SOCS3 TRPC6 PRKACA TP73 F10 AP1M1 BMP1 CDC34 HAUS4 MDM2 TFAM ATP6V0A1 KEAP1 ANAPC4 PDZD11 LTA EGF GNGT2 IFNA16 RPS13 CCNA2 TACR2 DDI2 RHOC PPP2R5E AAAS PSMA7 CEACAM6 MT-ATP6 ADCY5 POLR2E DPEP2 AGO4 TFB1M AR BMF UBE2N COL10A1 NUP93 ADCY3 NME3 ACADS ACAD8 KIF17 H1-5 C1QA EXOC5 GLS2 NRG3 POLR2F SPRY2 CAV1 PSMB1 IL20RA SLC6A6 CEL SEC24B UGGT1 ST8SIA2 FTH1 RANGRF SLC39A2 PNKP PSENEN ANPEP VAV3 EPHB1 GH1 MED26 WIPF3 PPP2R1A PRKAA1 PRMT3 NOD2 MIGA2 DOK1 MVB12B E2F5 PACS1 RPL31 NECTIN1 SMAD4 YAP1 SMURF1 AK9 NFKB2 ARFGAP1 SMARCD1 NUDT16 RAD1 RBBP4 NRG4 RHOA KAT2B PRKAR2A SOAT2 TUBA3D PVALB CAPN6 H1-3 CCT3 PSMC5 MAPK8 XAB2 HBS1L PGR COL12A1 PDPK1 VDAC2 SRC ADSL AMER1 GALNT18 POLD4 TUBA1B GPC4 FABP5 RPEL1 MAPKAPK5 TTF1 KDSR RNF111 CHMP7 PRKCB TEAD4 COL9A1 CHST5 EXOSC7 PAK1 APLP2 ANK3 HSPA8 RTCB PINK1 HAO2 CREB1 PSMA6 POLD2 GNB1 CD200 KIF20A SLC25A12 IL2RA CDH24 CRKL TREX1 LYN SEMA5B MPG TP53BP2 ATF4 DYNLL1 GRIN2C LPCAT4 L3MBTL2 PAK3 SLC35D2 CAMK2A MEF2C PHKA2 TRPC7 ELOVL7 KITLG PANK4 ITGAV KCNMA1 PARP2 NR2C1 ACHE PTGIS ANAPC16 DCP1A SRI CDK1 ST6GALNAC2 EXOSC9 IL1A PLAUR ERLEC1 ZFP36L1 NELFB PRSS21 LEP NDUFS7 ST3GAL4 MAPK14 E2F1 FES SCTR FANCD2 FN1 NTSR1 RTP4 GJD2 MAPK3 GCNT7 NCSTN NRG1 LRAT LRP8 BMX SMAD6 TFAP2B AP2A1 FGF5 FKBP9 PCNA HMG20B UGT2B17 SLITRK1 GNG3 RAE1 NKIRAS1 TNC AKT2 P2RX2 BPNT1 TBL1X ANKRD27 MLH3 KMT5A CBL TLE2 SOS1 FGF9 SDR16C5 ACTL6A FUT7 UGT1A4 CYBA FGF2 ADCY2 BAMBI HMMR GNAT1 CASC3 BRCA2 UBB CGB8 SNRPG ITIH4 VAMP7 TLE4 NELFCD KCNJ16 CSK BHLHE40 UBC RPS6KA5 UBE2I SMOX NOS3 PARP10 KRAS POLR3K RUNX1 TTLL4 NLK KDM6A GNAI3 DEFB4B DLG1 DDAH2 KCNC3 DNAJB1 MDH2 RAC1 F2 HACD3 MAT2B SDC1 IRAK1 CACNB2 PSMD8 P3H2 PNLIPRP1 PARP16 ARHGAP31 PLCB3 PRKG1 PTGES3 PIK3R1 PRDX5 RAF1 APH1B MGAT4C AURKA PPP2R5C BCR TUBB4A YKT6 INTS9 ATP5PF ATP6V1B2 KIF16B PEX19 NUP98 POLR2B PFDN2 RSPO1 CDC25C HPRT1 ALDH1A2 SKIC2 FRS2 APH1A TFDP2 RRAGA CHD1L EDAR ELMO1 POLE4 MED24 PLTP NUP160 SMAD2 EPRS1 PIK3CG ONECUT3 MAP2K3 KIF3C SEL1L IKBKB PDHA1 UBE2D2 GTF2F1 PDE1B CD3G NCK2 CCNA1 RAP1B MEF2D ITPR2 SEC24C ACOX3 ARSD TBP PIGP ITGAE NINL PLA2G2F MUC21 RHEB E2F3 ASH2L HRAS LIN52 KPNA3 NLRP3 CCT8 MBOAT2 RBCK1 SEH1L EIF4G3 PDGFRA CGB3 PRPF19 PPM1F MFN1 KCNJ14 HIF1A OMD RETSAT VWF POLD3 DBT EVC2 IQGAP1 DOK4 RDH16 EPHB2 PLCB2 CALD1 MRPL18 FGF16 AKT1 MUC13 PPP2R1B GNG13 GNB3 NUP133 PPFIA3 APAF1 ATP6V1B1 TRIM25 H4C8 WASL AP1S1 PSMD5 HSP90AB1 FYN MVB12A PRIM1 ALG12 RBX1 OSM PRKAG1
Column: medi-104-e44002-s001.xlsx-Supplementary_table_6-Gene_15

Genes (738): UBE2D3 NCOR1 CCT6A GNG3 TAF7L PLCD3 AMFR ELL PGS1 DERL1 GNB4 PABPC1 GOT1 MAPK3 FGF12 KAT2A FRAT2 ACSL6 ACO2 MMP2 ITPR2 TUBA1B CCNH LTB CDKN1A PHKG2 RPS12 H2BC5 ALDOB PAK1 RHO CDKN2D GRIN1 GTF2H3 COQ7 PNPLA4 FASN POLR2E LAMA1 CYB5A CENPO FDFT1 FIP1L1 PERP KCNH3 EIF2S2 ADAM10 ATP6V1D SPRY2 ACTB EXOSC2 VAV3 RPA2 BBC3 MAD2L1 IRF3 ATP2B3 JAK2 MFAP2 POLR2F WDR48 USP4 ORAI1 ATP6V0B IQGAP2 PRKAG2 SLC17A5 TUBA4A PTK6 FGF23 TGFB1 BBS9 ZMYM2 ARHGEF17 PLXNA4 PDE4A MTA1 EIF3J EPGN DYNLL1 TAAR1 UNC5A PPP2CB S100B GGT6 RELA GNG4 NFIA UBE2G1 GHRH ITCH PFDN2 ATP2B1 TRAF2 PLA2R1 B3GNT7 HPGD COL5A3 POLR2C INPP5F CDH11 SMC1A RFC2 GNB5 RNF128 CD46 POLD2 FLT4 COL20A1 TAB1 PIK3CB PIK3C3 SLC39A1 HMGCS1 RPA1 PGK1 NFKB2 TUBB4B IFNB1 PDPK1 GSK3A RBX1 MYD88 APBA1 CYP7A1 KIF4A CCNB2 WDR83 SQSTM1 RPS6KA5 RASAL3 GNAZ APOOL AP2A2 P2RX4 HLA-DRA UIMC1 GNA12 KCNMB2 SPI1 DPYSL2 ADRA2A POLR3C PSMD8 SPTLC2 TUBA1A FGF19 ALDH18A1 PTPN9 HFE CD28 LUM RAC1 MTHFD1 CMAS NEDD8 TPR MCM2 PSMC5 DIABLO HSP90AB1 LMBRD1 ITPR3 RFC5 ANAPC5 SLITRK4 CD27 AP1M2 CDC6 TUBAL3 GRIN2D POLR1G FMO2 GRIN2C SPHK1 MUC5AC SHC1 CACNG8 RNF139 EFNB3 RABGAP1 SOS1 SEC22C NDUFA5 SLC11A2 TRPM1 PPP3CA RPS27A CLU TERF2IP YWHAH LPAR2 HSPH1 FGF8 WRN PSMA6 PRKCE FLRT1 NCAN TECTA CDC34 MTMR8 LDHA IKBKG PPM1K SLC1A3 SHC3 CHUK NUP107 TFAP2D SUMF2 SKI MYOG ACTN1 PIK3R2 HMOX1 FGF18 CSNK1A1 PLEKHA8 RPL26L1 MND1 EGF PSMC6 CYP27B1 GCSH STAT1 CDH9 PDGFB COG4 COL16A1 AP2M1 B4GALT1 LRRC7 COL4A1 NUP160 LPL PTPRC GNGT1 STAT3 KCNE4 PPM1E AMY1C SEC61B HGF CNOT6 NR2C1 WNK1 PRKAG3 HDAC4 ORMDL2 SNRPA PNP H1-1 MBOAT1 POLR2K YBX1 ARFGEF2 CYP3A7 LZTFL1 PPP2R5B CHAT ABCA3 L2HGDH LIMK1 CATSPERG TLN1 NUP188 TP53BP1 RHOB ITGB1 RBBP4 PPIE NUP37 NBN TRIM24 MCM10 RPS6KA6 EDN1 TFDP1 FGF17 PLCG1 CYP4F22 GPD1L NINL TUBB1 SFN MCM3 CYLD CALM1 ALG13 P2RX5 ST3GAL3 FBXW11 KRAS LARGE1 COQ10B IL6R MYH11 CHP1 SNW1 CYP19A1 ROCK1 COL1A1 MGAT4A TARBP2 STXBP1 CNDP2 STX1A PCGF2 NRAS NGEF ALDH1A3 CCL20 TMOD1 EXOSC5 UGT2B11 ATM IRF1 KIRREL3 DEFB114 LIPG ATP6V0D2 AKR7A2 RPS5 THOC5 GNG12 TARS2 TREM2 PRKACG NCF1 A2M FGF20 DIO3 RAE1 LIG1 POMGNT1 GPC4 C1S TBL1X TUBB4A PIK3R3 ROCK2 GJA10 PAK2 DIDO1 ATP8B1 SNRPA1 SYN3 CBL ZNF200 PTPN1 CD3E AGK FGF1 TUBA3D IDI2 GNAS MDM2 POLR2B F2R F12 RB1 PRKACB DNM2 PLIN2 NEURL1 CLDN14 GTF3A CDC25A CMPK1 ADRB1 UBB DDX4 YWHAB TAF1D KAT6A PRMT5 BMPR1B OAS2 H2AC20 DDX1 CTLA4 SHMT2 HYAL1 NCBP2 WARS2 IL31 SLC50A1 POLR3A GNB2 UCMA AAAS SAV1 RPS20 AIMP2 OIP5 NFKBIA CCNT1 GJB7 SLC37A4 TUBB2A PHC1 VAMP1 MORC2 TAS2R1 NSD2 COL4A2 STMN1 NRG3 NOD1 H2AC6 SACM1L PIP GPC5 GNG5 MRPL51 TLR1 CTSZ KPNB1 POLR2G RAPGEF4 TXN NUP155 IAPP PPP2R5A UBE2I RXRA APOB NUP133 LIN37 MYO9B TRAPPC6A HNF1B TDP1 NUP88 SLC30A1 ST8SIA4 CDC73 HMBS CDX2 DUSP4 CARMIL1 CRK CUL7 USP18 PTGES3 DYNC1I2 EMD ITGA7 ANK1 CYP8B1 LPIN3 PSMD5 POLR1B LYN XCL1 SIRPA MEN1 LMAN1L SMAD2 HEPH TNRC6A ZP1 H1-2 ADORA3 DNMT3A CDC42 SCARA5 SH3KBP1 CD14 GTF2H1 POLR2I FGF6 L3MBTL1 TNFRSF1B SLC30A7 VAV1 FOXG1 PLXNB1 GP6 SRC FGF5 PRIM2 H3-3A EXOSC7 TNFRSF21 TICAM2 GNG11 DMPK ACACB ARID5B LRP1 VAV2 OR1J1 AKT2 APOE DEK PIAS3 PIGN PSMC1 SLC2A3 PSMA7 PEX2 NRF1 POLR3G WARS1 RBBP5 FGF2 CCND3 TOMM20 POLK AKT1 LIN7C POLM RAB35 RDH12 SCP2 GRB2 COPS4 ARHGEF7 CEPT1 PLA2G2A EXOSC6 FZD3 PSMA3 ABCB11 TMED2 COL21A1 PSME1 CSPG4 EPAS1 PLA2G4D PSME4 TK2 RFC3 B3GALT5 MAOA CCNA2 GSS PRL HRAS DAAM1 NKX6-1 PSMD10 VPS37A GNB3 NUDT10 PRKACA CYTH1 MT-ATP8 GNGT2 KIF21B TAF12 NEK6 RIPK1 CDKN1B CNOT11 SMAD7 PSPN FGF3 GATA6 AMY1B FN1 ERBB2 IRAK3 KCND1 HBB EHD3 NUDT21 ANAPC4 HPSE2 HS3ST2 CRAT GNG13 THRA RAB6A HSPB1 ACOT9 EP300 FGF7 GRB7 SIPA1 DGKG LTF ALG3 ADCY8 GAS1 UBE2E1 EED SLC38A2 CYP4V2 RPL31 LAMTOR5 PCNA HACL1 SCN3A SEMA5A ITGA6 GNAI1 TBC1D10A USP46 PARVB LONP2 CUBN TPST1 UNC13B CSNK2A2 CAPZB UBE2C MAPK11 NCKAP1L EFEMP1 PMPCA ATP6AP2 FRS3 NMRK2 IRAK2 CUL3 ST8SIA6 CLOCK IFNG SMAD6 NUDT15 DUSP1 RPL19 CSN2 HS2ST1 COL9A2 NOP2 BUD23 ERCC2 GPS2 CYFIP2 TF GPC3 ATP5F1B MAPRE1 RBPJ RIPK2 SUOX MUC20 KCNK4 MGST1 PCSK1 SIRT3 FURIN ARRB2 RARA PHB2 MYO18A THSD7B RHOC RPS6KA1 OSTM1 PPP2CA AVP MAPK1 NCAPH2 VPS26A CCT3 XPO1 LTA4H CENPQ COL9A1 DLG4 SEMA4A SUGT1 HDAC1 RNF2 ADCY4 LRFN2 PRKCG PPEF1 CALR MAGOHB SEC23IP ARID3A ABRAXAS1 LMNB1 PCSK9 FOXO4 NAPRT SLCO1B1 CACNB1 MAP3K8 PSMB5 NME4 HEYL PRKDC KCNJ3 CNOT12 TGFBI OSBPL2 MRGBP ADCY6 NEIL1 TIMM50 GFPT1 PTPN11 INTS10 CNGB1 POLD3 RAD50 TRMT5 CHD4 UBC SLC6A19 GATAD2B CHMP4B TRPC3 PIK3R1 POLR2L UBE2D1 CD3D RPL18A HES1 UBA52 PIK3CA KDM4A PSME2 CLIP3 THEM4 WNT5A ME3 CASP2 SLC6A1 PRKCD HDAC6 IL7R MUC12 NAPB LAMC1 GNAI2 PDE9A SH3GL2 HNRNPA1 RBBP7 SMARCD1
Column: medi-104-e44002-s001.xlsx-Supplementary_table_6-Gene_16

Genes (747): MBOAT4 ACTB NCOA1 SFPQ SLC34A2 FGF1 POLR2A CHMP7 JAG2 MYOD1 DENND3 ARID1A LPIN1 MYC PCOLCE CPD PPM1A ST8SIA1 OR13C9 SLC22A1 GUCY1A1 DNM2 EIF3E HSD17B4 PRKACB SOD2 FGF23 RENBP SEC11C DNA2 SLC60A2 MAP1LC3A NR1H2 PHLPP1 SIRPG BIRC3 ASZ1 PIK3CA RBX1 PSMA4 PRNP P4HB KLRD1 SOS1 RPS6KA5 MAPK3 IRF3 NUP133 BTG2 RAC1 CDC45 SLC30A5 SMAD4 SOD1 HAUS4 ACACB CALM1 SCMH1 H4C8 DEK MGAT5 RIPK2 MLST8 CEP76 WNT1 MAPK1 AHCY SPTBN1 PLCG1 PROS1 DCP1A PSME1 POLR2I AP1S2 RRP9 BCAT1 SEL1L MAPRE1 HSPA8 HEXB H2AC1 CDH17 PRDM1 CPLX1 HEXA MARCO CASP3 PCNA BGN GNG5 TBC1D15 LTBP1 MTRF1L RPL28 SHC1 TGFA TOMM5 IRS1 GFRA4 B3GAT3 PAK3 NRAS DARS2 CEP43 S100A9 MME AURKA EPS15 PMPCB CSNK2A2 DEFB104A PLA2G2F PPP2R1A KCNJ12 ACVRL1 APBA2 MAN1A1 PAK2 B4GALT1 PSMD5 TAX1BP1 NDE1 XRN1 NDUFB2 PHF21A CPSF7 HGS ATF4 UBA52 ZFYVE9 RHD PTK2B TOMM22 GRIK3 PTHLH INPPL1 VAV2 GRIP2 CAPZA1 PIAS4 KREMEN2 HDAC9 TNRC6A SPTBN4 KL SYN2 AK4 PNLIP DRAP1 IFT56 FGF5 TIMM13 FOXO4 POLR2L RAE1 COLEC10 VPS28 CNTF GUCY2F COX7A2L KCNJ6 H2AZ2 GMNN LMF1 EREG VPS37A CYP26C1 RELA TFDP1 LIG1 CUL4A MAP2K2 ACADSB DCX AREG PLIN1 RNF125 PSMA7 RAD1 SH3GL3 GPX1 KCNH5 SERPINH1 SUMO1 SAG XCL2 UBE2C MCM3 KIFAP3 RPL26L1 GNA15 CDK1 GNG11 CNIH3 FOXO1 PARP8 ANXA1 FLNA BCAP31 SLC30A8 EIF4G1 GRIN2C P2RY10 ANGPTL3 PSMC5 ATP2C2 NCK1 KIF3C CEACAM7 RFC5 NCBP1 XRCC5 COQ2 HPSE ANAPC10 PDHA1 FGF16 SC5D CES3 CYP1B1 HNF4G SLC27A3 ARHGEF7 RASGRF2 TNRC6C HSPA2 CIDEC ATP5MC1 COL1A1 NOTCH2 TUBB4A AZGP1 TK1 TNFRSF21 GTF2H3 NCF4 GPX4 MDM4 KHK PTCH1 PSMA6 SKP1 GUCA2A RND1 ENPP1 KCNN4 SYVN1 GGA1 SLC16A3 MAML2 ATF1 ADCY7 AP2A1 VAV1 CCT2 XPO1 WNT8B TAF6 RFC4 SLC6A12 AMER1 PIK3R2 APOH LOX ECSIT RPA1 GAST TP53INP1 GAB2 SLC4A4 ACOX2 UFD1 CAB39 DOHH RB1 GOSR2 ARPC3 VTN TAS1R3 CYP4F2 PPIE GALNT8 CDKN2C NR4A1 FZD4 STX4 GNGT1 PTK6 KRAS CHST13 RTF1 GSTZ1 HVCN1 BLNK TP53BP1 GNG4 ITPR1 FARS2 CASK ACTR10 KIF18A PCK1 FABP7 EZH2 ARFIP2 DIO2 RNF8 POLE3 POLE2 IL2RG H2AC6 ARPC1B COL9A3 CACNA2D1 IAPP ORC6 KMT2A PSMA3 PPL EVC LIPT1 CCT5 PARP2 LBR HUS1 RBFOX2 TUBB2A DNAL4 FRS2 CDT1 SOCS1 PI4KA YES1 NRXN2 EME1 NUP43 PAFAH1B3 H3-3B CHSY1 TRIM25 PTPN6 CDC25C TGS1 FBXW9 PSMC6 TRPC6 PSMD8 TGIF2 PIK3CD PPP2CA PSMD7 JAK1 CRHR2 COL5A1 AGL GSK3B PRIM2 SMARCD3 APC KAT5 XK SYK EPRS1 PPP1R12A RPL34 PRKCG PRKAR1B CDK9 EPHB3 TRAF6 GNAO1 PIK3R5 PSMB5 AMPH GLP1R KAT2A DCTN6 IKBKB AIMP1 H3-4 STAG1 CCR2 PRKACA ART4 LRRFIP1 CDH13 H2BC21 DHFR E2F4 H1-0 RHOB BIRC2 HIF1A PLA2G2E RNLS ATP6V1F SLC3A1 ADCY8 ARHGEF10 CDH1 POLR3K BBS2 PSME2 DEPDC1B POLR2F EIF4E MTA3 GAL STAT1 NSF MCM6 PPP2R1B TNFAIP3 EGFR CALCRL WNT2 NUP88 MMP2 RASA4 COL4A5 USP5 NUP93 ZW10 KERA BCL2L1 ITGA5 GTF2H1 PGLYRP1 PDPK1 NEUROG3 RAB23 GNB2 VAMP2 EIF2B3 LAMC1 MAPK12 PECAM1 ST3GAL2 UGT1A5 PHB1 HTR2C EXOSC6 PRKX EFNB1 STAT5B CHMP2A TRIM28 MAP3K7 HRAS TTC8 HLA-DPB1 IGFBP1 RIPK1 ATP1A3 MED24 SNAPC2 PSMC1 VAPB IGF1 DAO PLB1 FADD SRC PPP2R5C MUC5AC CDK2 RICTOR MCEE KPNA1 LPCAT4 IL1R2 UNC13B CCT6A EXOSC5 RIT2 UBB ABCC9 ADCY4 TM7SF2 SOX3 SUCLG1 NUP155 FGF17 SDC4 GADD45A PALB2 MED13 CAMK2B FGFR2 SYT1 SF3B6 POLR2D ELAVL1 ARCN1 RARA TGFB1 GSTT2B UBE2Q2 NUP188 CLDN1 RAB8A RASGRF1 FGF18 PSEN1 TUBA1C SMAD3 STX1A ENTPD1 COL2A1 SERPINE2 HDAC8 FN1 SLCO2B1 VRK3 AR NAGLU PPFIA2 POFUT1 PDE1A FKBP14 PIK3R1 RFC3 MMADHC ADAMTS16 IKBKE TUBA8 ST3GAL3 UBE2D1 APH1B AGO4 NEDD4L POLE4 AP2S1 TJP2 PRMT1 RHOA PTPN11 MEF2C ARHGAP10 MTA2 SRSF9 MAPK9 COLEC11 PPP2R5A KDM4A SLC26A4 TNFRSF1A RBBP8 ITGB3BP ROCK2 CDH6 SLC7A11 SLC39A10 COX6A1 PPARGC1A TNFRSF14 PLXNB3 TMED2 SLC25A1 SLITRK6 CDK7 GNG12 B4GALNT1 YAP1 TLR6 NFATC3 NEK9 NCSTN MAN1B1 YWHAQ ATF2 NEU1 H2AZ1 COL3A1 RAP1A EPHA4 CATSPER3 POLR2H GALNT3 CHCHD3 HDAC5 CLP1 FGF9 PAK1 HSD17B10 RANBP9 CFL1 GRB2 ALG11 TBP HLA-DRA POMC PIP5K1B ITPR3 TRIM32 NCR2 TBL1X HDAC4 GAB1 NFKBIA POLR1D LTBP2 ICAM1 CSPG5 ABCG4 ANAPC2 CSAD GDPD3 HADHA GNG7 PRKAG2 CYP39A1 HDAC2 BDNF PSMD10 RBBP7 GNGT2 DYRK1A FGF2 FGF13 EP300 CTSK TRIB3 RBBP5 SRSF5 ATP2A1 YWHAE DHRS9 CYP11A1 LAMTOR2 OSBPL9 CDC23 FURIN NCBP2 TYROBP LRP1 PSEN2 SAA1 NUP98 IKBKG CBX3 VRK2 IZUMO4 ABCC6 VAPA GNA14 GTF3C5 APOC1 LPCAT2 TRPM3 LRRC7 TBXAS1 CYP2C19 TMOD3 ANAPC4 DIS3 ELOB FYB1 FGF8 CASP2 TUBA3E DEFB125 CDK5 PLA2R1 SMG9 ARHGEF9 SEH1L NR3C1 DUSP4 CSK POLR2E TAB1 ATP1B4 SULT1B1 RFC1 GP5 MAPK8 S100A12 RNF185 CA1 H3-3A H2BC1 MET PTGS1 TNFSF12 PLA2G4A TAF1L RPS6KA2 CLCN6 GSR LAG3 FOXL2 PROKR2 TUBB2B UBE2M B2M PSME4 GNG13 GRIN1 ALOX5 HMOX2 PIGY CSTF2 IFNG ATP5MF HS3ST3A1 RLBP1 HACD1 CBFB POLR2C EEF1AKMT2 POLH TUBA4A PARN RHOC GJB2 CYP2A13 CHD4 FMO3 RPS6KA1 DGKQ TREM2 COL7A1 SLC12A2 SLC52A3 APOB GTF3C4 GNB4 HMGCR NFIX PPARA TUBA3C ABCD2 GNAT2 FXYD3 ATP6V1G3 PIN1 POLR2B LIMS2 LY96 STAT2 H2BC11 MUC16 FGF3 BBC3 PTPN2 MCCC1
Column: medi-104-e44002-s001.xlsx-Supplementary_table_6-Gene_17

Genes (727): NUP98 TUBB2B HS3ST6 KCNA7 EP300 PTPRS TLL2 UBE2N CEP76 KDELR3 ALG9 VPS28 COPS7A GOT2 ATP5F1B MLST8 PEA15 CDC7 STAG2 PI3 GNAQ OPTN CDC25B ESRP1 MRPL18 HIBCH TBK1 TDRD9 ANAPC16 SLC8A2 MED31 UBB PPP2CB CSNK1G2 FGF17 PRKACB NDUFA10 BCAN NUP88 MED1 H2AZ2 PDPR RAC1 EXOSC2 CDK2 PRKAR1B TNRC6B MAPDA PRCP CUX1 MADCAM1 GTF2F1 CLDN16 PSMD5 GNAI3 HSPA9 STAT5B UHMK1 KIF4A RAB29 ABRAXAS2 ALKBH8 PLK1 PLA2G4A RAP1B DYNLL1 TRPC3 CALR NRAS CDKN1A CSTF3 FOXO1 UBE2D1 YWHAE ELK1 JADE3 OPRM1 GNG2 UGT1A9 CYP4F8 PPP2R5D COPS3 SLC39A4 GRB10 PTPN11 PARD6A SRSF3 CUL7 GRIN2A PSME4 MAN2A1 SPP1 ST6GALNAC3 PLOD3 RARB GLP2R APH1B ANAPC2 ITPR3 GOSR2 ANK1 POLR2K IL1R1 HLA-DRB4 NFKBIA GOLGA2 CLTA ADCY9 NECTIN4 SEH1L PIGW RPA3 FGF16 CCNH PPFIA4 CACNA1D RNF135 OR1L4 GPC5 RDH5 HSP90AA1 RPL18 CDK5R1 EXOSC7 KHDRBS1 NR1H2 GGPS1 CENPC BCL2 SMS POLR2F E2F4 POLE4 TLR10 ITGB1 BLOC1S6 RPL28 GFUS H2AC6 RHEB PSMD8 RHOA IGFBP1 ADAMTS8 IFI6 SUDS3 SUMO3 DEFB124 SOS1 GET1 TGFB3 FOXA3 HPS4 EPHB4 NUDT1 SLC6A7 RAE1 GSTM1 SLC9A1 KIF22 RPS6KA1 CDC34 DRD4 TFPT AP1G1 CPSF3 TGFBR2 PSMB1 ITGA1 MAPK13 RAB3A MIB2 PIP4K2A ST8SIA2 RRAGB MVK OPN1LW UCHL3 CHMP4C UBE2I PNLIPRP3 COL4A2 FGF1 PLD4 GTF2H3 NFASC GNAI1 NCOR1 WDR75 ACP5 POLB PLCG1 KAT2B TRPC6 PSMD10 NCKAP1 GPKOW ELOVL6 H3C13 CCND1 LIMK2 TRIO PLEKHA1 SULT1A1 ATG4A NPHS1 BTC MMP2 RAC2 CDH7 ORC5 PAK3 RHCE PLA2G4D NECAP1 ECHS1 CCT6B HEY1 SLC28A2 SLC9A7 DCTN4 RBBP4 ATP6V1E1 ERCC2 ETS1 CRK BTD GALT AVPR2 TUBA1B MAD2L2 AKR1D1 H2BC11 GPC6 EDA RASA1 SLC15A1 PLA2G4B VAMP2 GNB2 FGF23 H3-3B CYBA PSMA6 ATP2B3 DAND5 CALM1 PLK3 VWF RPA2 CYP11B1 EXO1 CACNG4 CAPZA1 CACNB3 NF2 USP15 GNGT1 POLR3GL NUP160 LAMTOR3 MS4A2 LEF1 ITGAV UIMC1 CSTA ADAMTS19 ELN PRKCI POLR2I NSUN2 MAPK3 ABAT ARHGEF18 CYP2S1 AKT1 NPL OR1I1 STARD3NL ACKR3 PLAGL1 CLASP1 MCOLN1 IKBKB ELP1 SPIDR ELL CTNNA1 CPE BPNT2 CYP27B1 GSTM4 SLC12A3 HS3ST3B1 RFC3 SCD5 GLG1 TRAF6 WWP1 GALNT15 SLC1A2 PRIM2 TBP ACAN DPYS ADH1A RPS13 DOCK7 LRRC49 MFN1 H2BC13 TUBA3D GUCY2D TIMMDC1 RPL19 TERF1 DBP MASP1 EHMT2 RARS2 HSCB PLAAT3 PIK3R5 NADK2 SRD5A1 KIF9 PTGIS PIAS3 LAMA4 COL4A4 LPCAT1 MDGA1 HRAS NOTCH4 SDHB MMP9 GNG11 PEX7 CYP26A1 RIPK2 COL7A1 ORC2 EYA4 SLC6A9 SMC1A PSMC5 NR3C1 CD22 F8 TDRD1 APOC2 NOS3 NPLOC4 VAC14 CCT2 CAMK2D CYP4V2 STAT5A GNG5 KSR1 GUCA1A AMOTL1 FGFBP3 ESRP2 KIF5C TUBA4B TPTE PSMA7 ESR1 STS FGFR3 PRKAR2A CTRB1 CYP27A1 USP13 SLC38A4 OSBPL6 PPP2R1A CD74 SYNJ2 ECT2 ACTR2 POLR2H WASF1 GRIN2B ABCA3 DNA2 CHST15 PIGQ AHRR H2AZ1 CCT5 RPS27A SDC3 PSMB5 DIO1 AP2A2 ATP6V0A4 TUBB4A ACOX3 EIF4G1 PTPN12 PTPN6 MAX NDC80 CACNG6 NOTCH3 MAP2K6 CDK7 DEDD2 APC PIK3CD OGG1 CTNNB1 TLR8 ITPR2 CEP192 GNB5 PCSK6 GZMM ASH2L CDC26 AP2S1 CCNE1 APPL1 PTPN4 CRCP B4GALT5 TNRC6A CDC6 PSMC6 TGFB2 ARF4 PSMA4 HOXA1 MYL6 PRKCD CHGB WBP11 CUL4A FGF8 MPC2 POLR3A DERL2 LMNB1 POLR3F CHD1L NCOA1 RPS15 ABL1 MUC6 NUP93 SUV39H1 VBP1 CYP11A1 RHAG PPP2CA KCNK12 RBCK1 ADCY3 MEF2C KCNJ15 AGO1 LETM1 KDM1B FANCC DEFB103A RAB5C PSMD7 SF3B1 NUP107 F2 POLR2A GNG3 TRPC4 MFAP2 UBC GRB7 CDH15 BRIP1 NUP133 RPTOR MYH10 PDYN ATP6V1C1 GNG4 COG6 KMT2A GPAM AARS2 PSEN2 SERPINH1 IZUMO2 AMT CARD8 CASP1 SH2B1 RFC4 ITGA6 ELOA CDC25A POLR3D GADL1 MVP POLK RARA NDC1 TRAF3 IPPK TUBB4B PSMA3 PARVA GPRC6A TK1 NAXD PRELID1 ERBB4 SGPP1 DYNC1I2 INS DNAJB1 POLR2C PEX5 APH1A ANAPC4 SRC TUBG2 SUMO1 CRLS1 EFCAB7 APBA1 TCP1 CXCL2 EREG SFTPA2 CDK5 SNW1 VAV1 REV1 SH3GL1 TSC2 E2F1 RIGI GAB2 CTDP1 CAMK2B MYH9 LCP1 SLC38A9 CHCHD6 STK26 MUC5B BIRC2 FABP6 SLC44A5 TAP2 GYG2 TP53 SLC27A2 GABBR2 KRAS AXIN1 CHCHD2 SLC2A14 FOXA2 RPS5 TPX2 ERCC8 DGKZ HSP90AB1 PDPK1 ATP1B3 GNAS EPHA1 RTRAF RPS6KA5 USP9X PCK2 KCNA10 VIM MMP3 FGF2 FGF9 SYT2 MAP2K2 LIPF RNF2 UBA52 AKR7L TIMELESS MYC MLKL SLITRK2 GNG12 GRIK2 AK8 NIPAL1 TUBA1A PRKN PSMC1 LIN52 LRFN4 NCOA6 TUBB6 SMPD2 NUP43 POLR2D RPL26L1 RIPK1 NCOA2 FGFR1 CYP7B1 VIPR2 EIF5A SMARCA4 CITED1 POLD3 KITLG IFNA10 SMAD7 MAML3 GMDS PDIA3 IL31RA FEN1 ARHGAP10 AP4B1 MTMR3 FZD8 NINL PIK3AP1 FBXW11 CDK6 SMAD4 ATP2A3 IFT20 FRS2 DLG4 PRC1 GRB2 MKKS PERP PLA2G4F SDC1 PRKAG2 AREG NOD2 UBE2V1 SLC16A1 NUDT18 NELFA FGF21 LCK HERC2 MMP25 P2RY1 TP53BP1 SDCCAG8 PIK3CA NDE1 DYSF NOTCH1 RPL31 NUP153 ADCY4 SHC1 DMC1 MGLL ELOB WASF3 PXMP2 DOCK9 ABCD2 ATP11C HUS1 PALS1 GAB1 RHOC MIA2 XRCC1 TRIM24 GYG1 RICTOR CTSD CPN1 FGF6 FBXW7 RAD50 WNT2B PPP2R5C PAN3 JAG1 POT1 IDH3A LSM11 RHOBTB1 MAP2K1 LDLR SYT10 STK11 PSME1 MED24 GALNS CCNT2 PSME2 RPS16 RNF5 NCF1 SEMG1 HTR7 IDH3B TPM1 SLC18A2 HDAC5 MUL1 IL5 SLC26A3 ACTR5 DIS3 FAAH COL4A6 GNG7 EPHA7 SPRY2 FYN ATP5PO CES1
Column: medi-104-e44002-s001.xlsx-Supplementary_table_6-Gene_18

Genes (716): MMP16 CHUK RPTOR ST6GAL1 PIAS3 MAPK3 CD28 TUBA3C E2F1 DUSP7 GRIN2A PSMC4 TRIM38 MAP2K3 UGT1A1 SRSF7 USP48 HENMT1 CCNT1 SDC3 AKT1 CASP3 GNG4 ERCC2 LSR INPP5D CD8B ABHD5 IKBKG SMAD3 BRIP1 ADRA2A NRP1 DNM2 ST6GALNAC4 PARP1 ATP11A LEF1 PIK3CB CAMK2G MRPL2 DSG3 IMPDH1 FGF3 MAPRE1 HGFAC LTBP2 NUP98 TSC2 AMY1A TTLL7 MUC1 PPP1R13B COL4A1 GNG5 TBP MAPK1 HADHB POLE2 CEBPG DPH2 POR CRIPTO TCF12 GRB2 TLN1 PLA2G1B GNB3 TAF2 PSMC1 GNB2 PLD1 BRPF3 TUBAL3 FURIN CTDP1 PRKAG2 PLAAT5 TRMT6 ATP6V1G1 DLD GNG13 CAMK2A FN1 THSD1 TBK1 ARNT2 ORC4 APOB AGRN CCT8 IRF5 CTU1 METTL1 AGO2 SMC1A SPTA1 EPHA2 TWNK NUDT13 CUL1 SEC24D SUCLG2 PIK3R2 CPLX1 BGN SLC7A7 TAS1R1 DTL CATSPER2 HARS1 ANAPC7 JAG2 PSMA7 RIC1 CD209 ST3GAL4 KIF25 SLC7A1 COMP UBB RNF8 GNG7 AP2A1 CAMK2B NFKBIB ORC1 GRIN1 AKR1C3 XDH BAAT ABCA6 PRKAA2 E2F6 CHCHD3 RAF1 CEP192 GNAI1 DGKA CTNND1 NDUFB3 PNLIPRP1 PPP2CA ELL RMI2 HRAS ZNRF3 MAPK8 JMJD6 FGF5 POLR1B CDC25A LMNB1 POLR1C LAMTOR1 SRI BRPF1 GTSE1 PLXNA4 POLR1E WNT10A MDC1 ACD INPP4B DEFB123 AP2A2 TUBB3 DIAPH1 NCOR1 RPL34 HLA-DPA1 OAT OPRK1 PDE6A HOMER3 RPS25 KLHL20 ADAMTS2 MED15 FCER1G G6PC3 CYP8B1 IFT57 OXT ITGA6 HDAC3 YEATS4 SOS1 PTGS1 SF3B1 COL19A1 ATP6V1H MMP8 FRS2 CTSC MASP2 PSMD7 AGPAT5 EIF2S3 PTPN11 TFDP2 FRS3 CLSPN PPP2R1B CASQ2 NKIRAS1 GPI LIN37 PLCG1 TUBB1 NOTCH1 NUP155 CDH1 F8 PNO1 RPS12 OGDH GRK3 CLTA RBX1 MLST8 BRAF SOD2 THRA PAK2 PSMB1 UBE2B PSMD8 STUB1 PIK3CA TCF7 CD80 POLR2K PCM1 SLC8B1 PC GRIN2B FDFT1 SOCS3 FGF1 CCL28 FGF23 KIF2A CER1 DHFR GNG2 SERPINA5 RPS20 RAB2A ATP6V0D1 ADAMTS12 NAPA SYK DYNC1LI2 ESRP1 RFC2 NKX2-2 RAB3IP SEMA4D LAMB1 PSMA2 BCKDHA CD44 AKT2 CRHR2 ATP8B4 FGF6 TBCB NMNAT2 HES5 LUZP4 GPX8 HSPB2 CDH18 ATP2A3 NRAS HMGB1 POLD4 RASA1 RBPJ F13B UBA52 PI3 TOMM7 ARHGEF17 SKIC8 GATAD2B SULT2A1 WRN POLR2I GLI2 BCL6 FAAP20 RPL19 SHC1 UBE2D2 NUP133 HDAC1 HSP90AA1 HDAC5 FABP2 SDC2 WFS1 KMT5C IKBKB MYRIP UBAP1 KCNH1 L1CAM DLL1 TUBA3E CDC26 GNAS SLC30A6 TUBA1C NCBP2 GNGT2 ADD1 ITPR1 GTF2F2 TF ARTN DKC1 KIRREL1 UBE2E1 UTS2 MITF MADD RAE1 TOMM22 ACSF3 GSTO2 RAP1B PRKAB1 ARHGAP35 PSMB5 KCNK18 VPS37A RPA3 EXOSC8 VRK3 FBXW7 ADCY3 SNAPC3 ACTR3 GTF2H2 GATAD2A PTK2 GYS2 BAZ1B CYBB EEF1E1 POP1 FEN1 FIS1 MCM8 RPA1 PPP2R5B MIB1 ATP1B4 RNF135 SLC6A14 MAP2K4 HSPA5 SIRT1 DYNLL1 YES1 H3C13 COPS5 EEA1 USP21 HSPB1 HAS3 PPP2R1A PRKACG GGA3 IL9R PXN TACR2 TGFA IL10 PSMC5 GTF3C6 GSK3B CACNA2D3 GLA APOE NFKB1 GSTM5 TRPC3 SMAD2 GNAZ BMP4 TP53 RDH16 PRKCA ADCY9 RPS19 PARS2 PPP2R3B RAD50 SLC9A3 NEIL2 DLGAP5 DLAT RPL3 CRTC1 TIMP1 PLA2G4E PRKACB NCBP1 PIK3R1 SCFD1 POLE4 XPO1 PRKAB2 KPNA1 NDUFS7 ITGA2 AGO1 SMAD4 KAT2B TXK NUP85 POT1 MBTPS2 TRIAP1 RAG2 PRMT7 LYPLA2 EPS15L1 GALNT5 GET3 ATP6V1F DRD2 DERL3 PHKG1 TRPM7 CPSF6 IL12B NCK1 KL CBR4 CLASP1 DIMT1 OR4D1 ST8SIA4 HNRNPA2B1 CSNK2A1 ZBP1 SLC39A7 CHD4 EIF4EBP1 BLOC1S1 BRCA1 FGF16 SBF1 SFTPC MAFA LOXL3 CLU GNB1 CAMK2D SRC PARD6B CHST3 STAT3 B4GALT3 PHC2 LSS CPSF4 HMGCS1 LCK H3-4 UBE2D1 CYP17A1 AP1B1 SEMG1 CCNC ICAM1 ORMDL1 PARP4 SV2A POLD2 MYH11 MRPS34 DNASE1L1 CNOT8 PRDM14 LAMC3 IL20RB SMARCA4 RASAL1 CYP4F3 NPM1 TPM3 PSMD5 PPP3CB NTRK1 HSPG2 MMP9 H2AZ2 RABEP1 NUP153 COL9A3 UBE2C MMGT1 NDE1 FGF8 TUBB4A RBBP7 CDK4 NR4A3 REST NDUFA2 ARL6IP5 PSMC3IP PSMA3 RPA2 DLG1 FBP2 SLC5A8 CLTC SUPT6H SGSH WEE1 CNIH1 CCNE1 LRP2 CD40 CHAT CCNH GAL KCNMB3 SH3D19 ELOB LUM SLC5A6 JAK1 IHH ARHGEF10 SPDL1 DNA2 CTRB2 CALM1 PSMD10 ARHGEF10L AP2S1 HOXA2 COL6A1 NUP107 BBS1 PVR IMPA1 ENOPH1 PKN2 SMPD4 PSME1 POLR2H ANAPC4 FUT4 RAC1 ERBB3 DYNC1I2 PSMC6 A4GNT SUPT20H NUP50 SSB LTC4S RPS27A SMAD7 CSTF2T CSNK2A2 VAMP2 P2RX7 EXOC3 KPNB1 YWHAB TRAF2 ARHGEF26 ZC3HAV1 PLCB1 AHCYL1 LIN7A NFYB SLC2A4 GNG3 TAB1 B4GALT5 IDUA GNG12 AGAP2 GNG10 RIOX2 GPLD1 DUSP9 COL1A1 TFR2 FABP4 SEL1L MTMR9 PTGIS TLE3 PSME2 NRG1 PCTP UPP1 CHERP HSP90AB1 CDKN1B FDXR APC H2AC20 B3GNT7 TP63 DEFB104B SUN2 ACY1 STAG2 NRXN2 MAN1C1 ATP5F1C UXT DOCK3 CDK2 NAPG KIF3C MUC6 CSK H2BC11 NAPEPLD RAB32 GH1 TUBA1B AREG USP9X CREB1 MXD4 TRIO GNAI2 CCT7 USP33 NDC1 GNGT1 MAML1 EPHX2 TNFSF13 PSMA6 PITPNM2 CLDN19 GNB5 GPIHBP1 SCN2A EFNA2 FLNA RPLP0 RORA HLA-C TNRC6A PHC1 RELA CCP110 PPP1CB ORC2 APOC4 EHHADH EXOSC5 TRIM13 NUP88 CARM1 HGS TLR1 RGS9 KCNJ4 HCK PARL PMAIP1 NFKBIA TIPIN H3-3A KRAS POLR2E PAK1 GML WRAP53 CFD COL2A1 NKIRAS2 HLA-DRB3 SULT1A2 H2AX ADCY4 PRDX2 VAV1 IRAK1 H2BC1 EP300 FGF7 STAR EEF1A1 IRAK3 HGF CENPQ TOMM20 NUP43 LEP IFNA2 UBC TAF4 IL1RAPL2 HSPA2 PSME4 POLE3 TUBB2A KCNN1
Column: medi-104-e44002-s001.xlsx-Supplementary_table_6-Gene_19

Genes (678): PTPN12 SOCS1 CHMP2B OAZ1 HSP90AA1 POLR2G SCN3B MAP3K1 STAT1 PCSK1 PAK1 NRAS VAV2 GSK3B PPARG HMGB1 PDK1 POFUT4 FGF1 JAK2 MAGI2 SERPINE1 MIB2 PSMC5 TGFB3 TAF1A GNG12 UBC RIPK1 RPA2 SNF8 RALGDS FCER1G CCP110 SRSF6 IRF7 NUP214 GNB3 EPM2A TF PTPN1 ARL2 POP4 NR1H4 PSMA3 CBL PACS1 CUBN TUBB2B NUP50 DIS3 PSMB5 HACD4 NUP88 POLR2B ATF3 HLA-DQB2 H2BC21 H2AC7 LAMTOR3 CEP76 TRPC4AP RAD51 DEFB126 ORC4 MCHR1 LIN7B MPV17 ELL HLA-E IL3 GRB2 PLCB3 ADCYAP1 HLA-DRB1 SEH1L ADRA2A ANAPC2 UBA52 SEPTIN4 GABARAPL2 GNS SEPSECS TUBA3D MAPK1 CHUK PSMC6 CYP4A11 PPP2R1B HSPA2 LGR4 GNB4 MAPK11 POLR2H UGT1A8 IFNGR1 KRAS RIPK2 DAPK3 RAB14 CAPNS1 GTF2F1 TFAM CAMK2D TERF2 PRSS3 KIF9 PEX14 PIK3R2 CCL22 GSTM3 SEC22C PIK3C2A TOP3A CREB1 CDK8 SKI PLEKHA4 HADH CLDN3 PPP2CB TCF7L2 KEAP1 FRS2 ANTXR2 POLR2L AKT2 TP73 RPS13 PDE6B ADCY7 ATP6V1H RPS6KB2 TAF1B TBC1D20 SDC3 NR6A1 TPRKB TLR6 SLC2A7 PTPN4 HDAC11 ESRP1 TUBB6 ABI1 USP4 ORAI2 GLTP PSMD10 BCO1 RGP1 DNA2 FGF3 YES1 SOS1 VAMP7 NUP98 KAT2B COL5A1 RPA1 PPP2R5A DNAJC2 BAG6 CSNK2A1 POLR2C CRAT ATP2B1 KLB RFC4 LAMTOR4 CD40LG PRKACB CACNG5 LPCAT4 ANAPC7 TBP ATF2 NUDT2 SNAPC4 TAS1R2 NRG2 GHRHR CYP2D6 TMED2 HSD17B12 POMT2 DLG3 NUP85 CD86 TIMP3 PGK1 CYP2E1 ARHGEF1 SULT1C4 AAAS C2CD5 PTPN11 CDH8 RAC1 PPFIBP1 DNASE2 POLR3K SLC22A2 TNFRSF11B CCT6B ADAMTS7 FKBP1B COQ10B H2AC20 NEU2 ACSM2B STAT4 MRPS30 H2BC1 MGAT4B ACOXL GINS2 EXOC2 BNIP2 DERL2 TPM1 ROPN1 SUMO2 CDK5R1 DPH6 SLC30A2 PIK3R1 RPS27A BBS10 HMGCR C4BPA PHC2 EXOC7 NOS1 ST6GALNAC4 RPS10 MUS81 ITGA6 SUMO1 KDELR1 FGF2 COL6A1 PITRM1 NFE2 MED1 SERPING1 HOXA3 USP9X TFAP2B APOB TGFB1 CLASP1 PCNA H2BC5 PTCRA B4GALT6 ADPRS CCNE1 EPB41L5 SLBP LARS1 PPP6R3 POLR2K BHMT TNRC6C CCR2 STAT5A UBE2I VNN1 MOB1B PDS5B TGIF1 GNG4 ADH4 AK1 POLE3 PTK2 LRP2 NDUFA8 RRAGA GNG10 RFX6 PSMA2 PPP2R5C HERC5 CLCF1 SDC1 CXCL13 DEDD2 NAMPT BARD1 NELFB ESR1 LCK PLG DUSP4 PSMA4 KIF17 SETDB2 ARFGAP1 COL10A1 EGFR LFNG FN1 SMPD3 EXOSC9 SCN7A PLCG2 CHEK1 VAMP3 COX6A1 CDC23 AP2A1 TJP2 COL20A1 TAX1BP1 AGO3 GAPDHS GNAZ MMP14 ARHGAP15 POLR2F SHC1 PGM2L1 PLXNB1 FGFR1OP2 RBX1 SRC AMY1C TAF6 COL23A1 ATP2B2 SFTPB GRIN2B HLA-DPB1 CNGB1 FABP1 SMDT1 CATSPERD TAF2 KARS1 COL16A1 SPRY2 DLL4 TCF3 PHF8 TAB1 EZH2 DNM1 RHEB MAPKAPK5 PRKAG1 CYP7A1 DEFB119 FAHD1 PLA2G4F CAMK2A GPC1 DGKD APOE PCCA HRAS GTF2H1 SMC1A ATP1A3 CDC45 DEFB103B SLC1A7 PRTN3 GLRX3 PRKAA1 CDKN1A NR1D1 G6PC1 FGF23 FGG PPP1CA ABL1 HDAC7 RHO AGO1 LGMN CHD3 PRIM1 KAT8 H2AZ2 CEP152 GRK3 ACTB LRRFIP1 ALDH4A1 SPDL1 UTP25 SLCO1C1 B2M KCNQ1 HEY1 NUP155 FGF16 YY1 TLE3 BRS3 PRKCQ ARHGEF5 RHOB ATP5MG HSD17B1 ALDH3B2 FH CHMP4C NEIL3 RNF139 H2AZ1 CNOT10 SLC3A2 DGKE RAD1 CDK1 PDHX PSEN2 NFATC2 RFC5 CDH15 GPC2 RXRA PTGIS SAR1B PIK3R3 VPS37C CH25H JCHAIN PAK3 FGFR4 KCNE2 CALM1 ADAMTS1 PPP2R5B MLN GNG7 RIN3 DUSP6 NAA35 NIPA1 INSR GNG2 SLC6A12 MDM2 PIK3C3 CYP2B6 ERBB4 OTULIN UNKL LEFTY1 FGF5 GPC6 NOTCH4 EIF4A2 KLC1 PANX1 PSENEN ZNF420 MAP2K7 PIK3CA TTLL8 BTC GRIA4 FZD3 OSBPL8 CTNNB1 TRPC7 ARHGEF18 SRSF7 ST3GAL2 PSMD8 TNKS2 CHPF RPGRIP1L KIF5B NHP2 SLC7A9 NFIC PEX26 B4GALT3 PLEKHA3 GNGT2 GP1BA H2AC6 HMOX1 PRKCB NAXE H3C13 ITGB1 NSF COL6A2 KERA TBL1X STX1A FGF18 PRKCE KCNA1 MECOM ZNF200 STAT6 SMAD4 PPARGC1A VBP1 MADCAM1 TOMM5 WNT9A ADCY1 USP1 PSMD7 VCL POLD4 MCM5 RNF14 GNG11 MUC1 CASC3 UBB H2BC11 SLC9A1 ANGPT2 GNG3 ADCY3 GNG5 RFC1 PSME4 CDK4 NDUFB5 SLC44A3 TYROBP NOCT GAB1 MBTPS1 ING3 STX16 SSRP1 RPL18A PLK1 EDC4 TIAL1 CCND2 F2RL2 AKT1 NUDT5 IQGAP1 SLC44A1 PSMD5 AVP VDAC1 MYH9 NCAN VWF RXRG NUP93 ATG5 PRKG1 ALG6 CHMP4B MRPL22 TRPM2 PTEN CAMK2G ABCC1 ACR MYC HNF1A NPC1 NDE1 SEC23A POLD2 CSNK2B POT1 PSME1 EIF2S1 PPP2R1A PSME2 HIPK2 NDST3 CMAS TAF1C EFNB2 DDB2 SIGIRR NUP107 STEAP3 RBBP4 CPSF1 IL1RAP COL1A2 DSG1 CAPN1 TUBA4A SLC43A1 YWHAH KHSRP EREG FBXO32 SLC10A2 CDK7 H3-3B WIPF1 PSMA6 PRKAR1A UBE2B NOP14 LMNB1 GJB1 ADA DCAF7 PSMC4 NCOA2 CHRDL1 YWHAQ ITPKA DCTN3 GPAT4 UGT2B10 P3H3 EP300 FERMT2 GNAL PSMC1 KIF16B HSPA8 ACTA1 PXN RASGRF2 AMY2B RBM22 VPS35 PUS7 MMP19 FDPS GRIN2A TEC ATP6V1C2 CSPG4 XYLT1 ARHGEF12 WAPL BST2 CCNC CYP17A1 SKP1 NUP43 TCN2 DRD4 GNB2 TUBA3E NUP153 TUBB8 POLR2I NEFL PSMD3 CHSY3 CENPU PDGFB KCNA6 RAF1 PLA2G2A RRM1 ZBTB17 EFNA3 BMP2 ATP6V1E1 MAP2K1 HHAT PSMA7 CCT3 MAT1A CAMK4 PPFIA3 ST8SIA2 RPL24 MAPK3 TXNIP
Column: medi-104-e44002-s001.xlsx-Supplementary_table_6-Gene_20

Paper: PMC12384828 (part 5 of 21)
